Paper: PMC12478159
Gene lists read by software from the paper's tables and supplementary files (Rummagene). Names were converted to human gene symbols, whatever the organism studied; row order is not kept.

Column: pnas.2425622122.sd02.xlsx-Dataset_S2B-Unnamed_2
Genes (1575): MRPL49, SLC25A44, CAVIN3, DSTN, DTYMK, FHL2, PSMC5, VDAC1, NARS1, CLN3, PIGT, IMPDH2, SRPRB, CSNK2A2, THY1, SOD2, RPL29, ACP1, VAT1, TPT1, MT-ATP6, FAHD1, VPS16, CTSL, GFPT1, RPL3, ATP6AP1, S1PR1, GYG1, DDX21, LRP1, RPL7, CD59, HMOX2, RAB11B, TUBB4B, DYNLT3, CLCN7, ATP5ME, IFIT3, ERLEC1, CD151, FAP, CISD1, PRDX3, RALY, CKB, STX12, CDS2, SIRPA, HM13, TIPRL, ADH5, SKIC2, ERLIN1, GNS, RAB12, MCM7, ADAM10, ARL6IP5, DGKA, HSPG2, RPN1, ABHD16A, SH3BGRL, ORMDL2, LSM2, RPL28, TMEM41A, RPLP2, CRYAB, SCAMP4, RPL9, HSD17B10, G3BP2, NDUFS5, SGPP1, EMC3, RPSA, NDRG1, DDOST, EHD2, PAFAH1B1, PSMD14, TM9SF4, RPL18A, TAP1, SERINC1, ETFA, NDUFS3, ARL8A, YIPF6, SERPINB6, RPL35A, CLPTM1, HIP1, NECTIN2, HEBP1, EEF1E1, HIBCH, STX6, PSMD2, H4C1, NOMO1, TRIP6, FBN1, GPX1, RECQL, PHGDH, CLIC4, DNAJA3, MGST1, SNX2, H6PD, ANXA1, COX4I1, SRP68, AP1S1, FAM3C, PGM2, ATP6AP2, RPL21, GNAI3, HARS1, SRPRA, CNN2, RECK, NDUFV2, HMGCL, PIEZO1, TAP2, COMT, TMEM126A, TBC1D15, GALNT2, NATD1, MT-CO2, SIL1, CDC42BPB, ABCF1, PPP2R1A, MYL6, WFS1, ENO1, FLNB, GLRX3, HSPA8, ETFDH, PGAM1, PPIA, MIMS1, NID2, SH3BGRL3, NNMT, RHOG, PLSCR1, RSL1D1, HLA-A, FLOT2, COL18A1, ATP6V0A2, LAMA5, NUDT5, ARF4, PARP4, MAGT1, SH3GLB1, CUL5, DDB1, VIM, EIF3H, ATG3, POFUT2, ITGAV, VPS4A, MYL9, TIMP1, EZR, PPIB, STIM1, PDCD10, VCL, L1CAM, VPS29, PSMB4, PRMT1, RAB4A, C1QBP, OXCT1, EHD1, HYOU1, ACAP2, SCAMP2, MSN, NQO1, SPCS1, ATP5MG, ARPC5, ATP5F1D, RAB35, NUP93, QDPR, MMP2, DERL1, PRKRA, EFTUD2, LONP1, LANCL2, DOCK7, CLMP, ALDH9A1, SGSH, PC, GPD2, LAMB2, SF3B3, SPTLC1, HTRA1, COPS8, SLC25A12, CTNND1, RPS2, TLN1, CACNA2D1, AARS1, H2AX, TNFRSF10B, CDC50A, SWAP70, RPS5, NUCLEOLIN, EIF2A, CCDC50, VAPA, MFGE8, KHSRP, PLOD3, SSR1, EIF2S2, CHMP4B, RPL10, SMC2, PRPSAP2, HSPA9, DDX39A, ENO2, EXOC4, CAPN1, PSMB5, NAPA, HNRNPR, SLC27A4, STOM, SND1, SLC5A3, SBDS, TRAM1, HNRNPH3, RO60, PFN2, GSDME, PSMF1, FKBP1A, EIF6, UGGT1, MCM6, CYBRD1, ABCD3, TSPAN13, MTCH1, GPAA1, NPEPPS, RPL30, MPDU1, DLAT, DAD1, ANTXR1, PSME4, TJP1, TMOD3, PRDX6, ALPL, NAA15, MYH9, POLR2H, OCRL, SSR4, EIF4A1, ARPC5L, LDHB, SLC25A22, PRSS23, AP2S1, ECI1, PSMC1, TSLIG3A, SCAMP1, EIF2B3, TRAPPC5, CAV2, RPL22L1, SNRPD1, SDF2L1, NIBAN2, ITGA3, GNB1, EEA1, SPTAN1, UBE2L3, XRCC5, ACSL3, EIF3E, ATP5PO, ACTR3, GNA11, DNAJB11, TMX1, DLST, HUWE1, SQOR, ADAM9, RAB1A, TM9SF1, RHOC, YIF1B, EMC6, DPP4, IVD, NPTN, PLD3, POLR1C, WARS1, NIBAN1, AHNAK, GDI1, RAB34, STAT1, GSTK1, IKBIP, CAPZA1, RPLP0, LOXL2, GCN1, RAB5A, IGF2R, UBA6, ALG2, RRAS, CDK1, CASP3, TMEM106B, RPS12, COPS3, RBM15, RPL22, PIGS, MAP2K1, MYO1E, PTDSS1, FGF2, SLC33A1, GPX8, RUVBL1, PSMA6, GOT2, CSE1L, COL6A1, MIF, CMPK1, VAMP3, SLC1A4, ACTC1, ASNS, RHOB, RAB8B, FTL, TAGLN, CCT5, KPNA2, GLB1, VPS35L, TGFBI, H2AC18, PSAT1, ISG15, RPL11, PYGB, RPL14, ACAA1, COPS5, GRB2, RELA, CCDC47, CYC1, VPS18, ETF1, SDHB, PATL1, COX7A2, ATG7, REEP5, CBR3, SLC25A1, ETHE1, SURF4, LGALS1, SUGT1, PA2G4, MYO18A, SRSF3, SRI, PRKCA, MAPRE1, TUBB3, TMEM245, ABI1, IPO8, LMF2, PLBD2, ELP1, TUBB6, CDC23, RETREG3, SEC23B, PDHB, FARSA, PGLS, SNRPE, LASP1, BLVRB, CSRP2, TSFM, AP2A2, PSMA7, CD63, ACOT8, RPL34, TUFM, ARF6, USP24, CS, SKIC3, ANPEP, ACO1, PSMB1, ABHD10, TCP1, GNG12, RAB11FIP5, AGTRAP, ME2, SCCPDH, LPP, TECR, BAG3, PIK3CB, DDX6, MDH2, RANGAP1, PARK7, TMTC3, SLC25A6, LAMP1, ARF3, P3H3, RPL37A, RPS17, RPS27A, SLC12A4, TMPO, ACOT13, MYO1B, CEMIP2, APRT, LAP3, DECR2, PYGL, LNPEP, UQCR10, MLEC, MAPK1, TMED10, PSMD4, PRDX2, RPL6, NUDC, FAM91A1, XRCC6, DPM1, ANXA11, CIAO1, AKR1A1, RBMX, NTMT1, TRIO, DNM2, DYNC1I2, ENPP1, HADHB, EIF3I, PALLD, ECI2, HEXB, B4GAT1, CKAP5, TXN, MOGS, ATL3, SLC35B2, DAZAP1, AIFM1, COX6C, AP2A1, OLA1, COPB1, AFG3L2, RHOA, NIPSNAP1, TOMM70, RPN2, HSD17B4, RPL19, ATP6V1B2, PNPT1, CSNK2B, MRC2, TOP1, RPL10A, ECPAS, B4GALT5, DHCR7, PGK1, NAA50, GAPDH, HSP90B1, EMP3, PDXK, EIF2S1, PPP5C, HSPE1, PTPN23, SNU13, LAMC1, PHB1, SSBP1, LRRC40, LAMTOR1, AP3B1, SYNJ2BP, TIMM44, PRDX5, XPO1, DCTN3, RAB3B, TFRC, RABAC1, RAB1B, TMED4, TAX1BP3, PPP1CB, DLD, STX7, ACAD11, VPS26A, NTPCR, SEC24A, SPTLC2, MAN2A1, FH, CALD1, COL4A2, PI4K2A, SRGAP2, NDUFB8, EIF2B2, HSPB1, ATXN10, TXNL1, RPL13A, VASP, CYB5R1, ROCK2, PSMD11, CAP1, ACTN4, NRP1, EMC4, RPL8, UQCRFS1, PRMT5, NEK7, PSMD7, LTA4H, PLSCR3, TIGAR, SAR1A, PPM1F, RPL27A, EIPR1, PDCD6, TMED9, CRK, DPYSL2, GDE1, XPOT, HSPH1, EXOC1, GDI2, SYPL1, CTPS1, RPL23A, SERPINH1, APPL2, ENDOD1, ECHS1, OGT, PMVK, APOE, LETM1, UGP2, SLC16A3, CYB5B, YKT6, APOOL, IGF2BP2, THOC1, SEC61G, PRKAR2A, PDXDC1, STT3A, HINT1, PBXIP1, ERP29, MCAM, MARCKSL1, EXOC8, WASHC4, SAMM50, SLC25A20, SSB, DCTN1, ATP13A1, HACD3, IGF2BP1, SLC39A11, CSNK2A1, COLGALT1, FIS1, PAFAH1B2, PEPD, LIMA1, CHMP2B, HNRNPH1, RER1, SYNCRIP, ARHGEF2, NSF, ACTB, SLC35F6, ABCE1, RTN3, CNRIP1, TOMM20, AKR1B1, BDH2, LRRC8A, PCYOX1, EMC1, SNX1, DDX5, CPNE3, PDCL3, ECH1, TM9SF3, BLVRA, GSTM1, SLC1A5, EIF3F, UGDH, GSK3A, TOMM22, SFPQ, DYNLL1, APMAP, TMED5, CRTAP, UBA1, ATP6V1A, HADHA, EMC2, DHRS7, FAS, TNC, LXN, NSDHL, UFL1, ADPGK, CNN3, OGDH, ARPC2, COPS6, LGALS3BP, EFEMP2, GSS, CCDC93, VPS33A, CDIPT, SLC7A1, CPT1A, MTHFD1, POGLUT3, GIPC1, TNPO2, COMMD1, MRPL23, HNRNPUL1, EIF3C, CARHSP1, WNT5A, VARS1, UPRT, ERGIC1, THBS1, POR, USP5, ACAT1, NOP56, TMEM222, TUBA1C, CAND1, PSEN1, HERC4, FLNA, MTX1, GET3, PFN1, COPS7A, RPS26, GSTM3, RTRAF, PSMC3, RAP1B, SPR, GYS1, RDH11, CFL2, CD81, PEX11B, FKBP10, STING1, HSPD1, CHP1, ATP6V1E1, PSMA2, DNPH1, WDR1, ATP6V0D1, TPP2, MIA3, RPL7A, SLC75A1, FBL, YES1, RPS9, COMMD9, VAPB, PKM, EIF3M, MTPN, ITGB3, HSPA2, COPE, CD9, EGFR, AHSA1, NXN, DDAH2, SCP2, DCAF7, PREB, TRIM26, SLC35E1, EEF1B2, IARS2, DDX3X, DYNC1H1, SLC38A2, GNAS, TSPO, CYFIP1, RPS15A, GLUD1, ICAM1, DIAPH1, ANXA5, PCNA, RALA, NDUFA6, RPS11, CCDC88A, CHCHD3, PIP4K2C, GLIPR2, RAB22A, CSRP1, YPEL5, SNX17, FASN, AGPAT5, AHCYL1, RAB3GAP1, PSMD6, EDEM3, ATP5F1C, OS9, YWHAH, NUP98, NIPSNAP3A, SNX9, RPL12, YARS1, RPL24, DNASE1L1, RPL32, TPM3, RNH1, MYOF, PRAF2, B3GAT3, HNRNPF, GALE, RPS6, ST13, PFKP, CALM1, MAP1LC3B, RPL36, UBE2N, PRPF8, SLC16A1, GPR180, PSMC4, IDH3B, HNRNPD, MGST3, SLC25A24, SEC23IP, CHID1, LPCAT2, COL1A1, HSP90AB1, NACA, RAB5B, CNOT12, ACTR1A, NFS1, KDELR3, PEF1, SMC4, ARL6IP1, DCUN1D3, NDUFB5, ALDOC, DNAJC3, MSMO1, RHEB, TMED1, HNRNPA2B1, IQGAP2, CAVIN1, CYB5A, RAB3A, JAGN1, SLC38A1, ARL1, PRNP, HGS, ACTL6A, TMEM147, HSPA13, KDSR, NPM1, TUBGCP3, JAM3, TUBA4A, DBNL, COL4A1, EIF4G2, SCYL1, KIF3A, PGM1, MAP1S, CAPNS1, NDUFV1, GNB2, UBR4, MANF, TGM2, RAB18, PSMD8, FN1, CFL1, TXNRD1, ALG11, CLTCL1, FABP3, SRSF1, TMEM109, RPS14, RCN1, TM9SF2, SCO1, ACLY, PRKDC, CORO1B, PMPCA, RPS19, RAP2B, RPL13, KPNA4, ACO2, VPS26C, LAMA4, SORD, P3H4, AK3, EIF5B, CES2, HEXA, COL6A3, OAT, RPS23, ACOT7, ATP1B3, SFXN3, CTNNB1, MESD, VCP, PPT1, RNF14, P4HB, GOLT1B, PLEC, SRSF7, KIF11, SMARCA5, RPL4, PPP1R7, DYNC1LI1, ILK, RPS8, FXR2, COX5A, SLC7A5, SLC12A6, ITGA2, DARS1, RPS27, CSPG4, PLP2, EIF3L, FLNC, FSCN1, GNPAT, KPNB1, PCK2, CAPZA2, EMC7, SNX6, DNAJB1, CTSA, DNAJC13, SPNS1, DDX17, NDUFB9, ACP2, HNRNPA3, WASHC5, COL1A2, EIF1AX, NF1, GBE1, MVP, ITGA1, MYADM, TMX3, YWHAB, EIF3A, SEC22B, TALDO1, NCLN, MCM4, PTGR1, SLC2A1, DIABLO, ATP6V1D, WDR44, ADRM1, ACTR2, COPS4, CD47, ATP5MF, PFDN2, YWHAG, ALCAM, GEMIN5, UQCRC1, GBA1, ASS1, MOV10, ATP1B1, PTGES2, AGPS, SRM, PCBP1, ITFG1, SELENOF, HSPA4, NANS, HSPA4L, MON2, NDUFA10, PMPCB, GOLIM4, LPCAT3, BCS1L, UQCRB, GOT1, AHCY, CALR, IGF2BP3, USP7, RPL26, RPL38, NPC1, RANBP2, LYPLA1, PGD, MAP1B, CBR1, PTTG1IP, NDUFA11, COL14A1, BSG, PSMC2, VBP1, PANK4, CAPN2, DPP3, TPBG, PARVA, GART, SHROOM2, PYCR3, SEL1L, GRPEL1, TRMT112, ARF5, LMNA, TRPV2, ENAH, RPL35, PIK3R4, ALG5, CC2D1A, STX4, SRRT, PDLIM7, PRPF19, SEC61B, MBOAT7, VPS35, MME, DCXR, USP9X, FKBP15, SFXN1, DNAJA2, MTDH, M6PR, PLIN3, ZW10, RAB32, VWA8, PXDN, PSMB6, IPO7, PIK3C2A, PSME2, EVA1B, PRDX1, UMPS, RAB23, DNAJC10, AK1, NCSTN, RCN3, ESD, PYCR2, PELO, FXR1, S100A10, CLIC1, SERPINE1, TBPL1, ERCC6, REXO2, ATP6V1H, PAFAH1B3, RPS16, TRIM25, RACK1, NES, S100A4, MACF1, ATIC, RRM1, CCT2, EIF3D, PDIA4, EIF2S3, NDUFA12, STX10, IARS1, PPIC, TIMP3, EIF3K, TPI1, RAB2A, SLC25A5, HRAS, PPP2R5E, MRPL46, SPCS3, NNT, YIF1A, PSMB2, ITGA5, ULBP2, SNX3, TTLL12, HIBADH, GANAB, SERBP1, MARCKS, CPPED1, RRBP1, SDHA, PGRMC1, DNAJB4, PLAT, AARS2, SHMT2, NUP37, CLPTM1L, RAB10, MMP14, PSMA5, IDH3A, WARS2, ATP5PB, UCHL1, YWHAZ, TBCB, LRBA, GLS, PDIA5, USP14, MAN2B1, TMED2, GLRX5, TWF2, MCU, ITGB5, RABEP2, VMP1, THOP1, RPS7, RPL15, TRMT10C, HNRNPM, TOMM40, SPART, GNPDA1, P4HA1, GSR, BRCC3, SUCLA2, CNP, EPRS1, CBX3, PRDX4, ADAM15, HSD17B12, ATP2B4, DDX1, HACL2, CKAP4, ACTN1, SUCLG1, CTSB, YWHAQ, ACBD3, IDH1, MECR, DTD1, FUT8, OCIAD1, TRIM28, WNT5B, RAB7A, SEC62, TXNDC5, CAV1, TOR1A, ALDH4A1, TXNRD2, GALNT7, RAB6B, TXNDC17, RPTOR, RAN, ELOVL1, GPNMB, TTC13, GSTM2, PIGK, LARS1, CLPP, CTSC, SLC30A7, TMEM97, RPS18, FKBP4, PDIA3, RNPEP, PPP3CA, TOLLIP, FLOT1, SNRNP200, PACSIN2, AP1B1, ALDH2, BRI3BP, KIF5B, PEBP1, PDE5A, RAB21, IFITM3, COPA, RPLP1, SNAP23, RAB8A, NONO, HNRNPA0, LSS, TST, AIMP2, WDFY1, S100A11, ARFGEF1, GSTP1, NT5E, SEMA3B, ATP5MK, SUCLG2, PDLIM5, GREM1, SPCS2, COL12A1, SQSTM1, CCT6A, SEC61A1, TRA2B, UBE2K, EMILIN1, GBF1, CAPG, PTRH2, RPS25, HOOK3, EPB41L2, STXBP3, CCT3, ATP5PD, SPTBN1, PSMD10, ITGA6, PNKP, SGTA, KTN1, FKBP9, NDUFB3, ALDH18A1, LMAN2, CRAT, EEF1A1, STT3B, ATP2A2, TUSC3, BAG2, GBP1, BGN, ARHGDIA, DPP7, LAMB1, COL16A1, SPAG9, F11R, CCT8, LRRC59, EIF4A3, STK10, PDPR, PSMD13, LRPAP1, RPL5, AP3S1, NUCB1, ACSL1, ARL8B, DHCR24, RARS1, CNDP2, DYNLT1, TRAPPC3, MGAT2, PSMD12, SLC25A4, AP2M1, PRPS1, NDUFB4, FLII, PSMA3, TUBB, ATP5F1A, ABRAXAS2, MAP4, PPP2CA, GGCX, CIAO2B, RPS10, CACYBP, DDX19A, GDF15, ARSA, RPL23, CDC42, FKBP11, CRABP2, ANO10, FBLN1, KPNA6, ERP44, ATG9A, EHD4, HSD17B2, NIT2, TBC1D24, PPA1, HNRNPL, SEC24C, ARHGAP1, NRP2, FAF2, UROD, SYNJ1, RPL27, RPS3A, PABPC1, SNRPF, ANXA4, FTH1, MBLAC2, LACTB, YBX1, ASPH, HVCN1, CHMP6, UBE2M, GOLGA7, HSDL1, LPCAT1, SACM1L, ERO1A, DNAJA1, ARCN1, MAT2A, UBE3C, HNRNPUL2, ITGB1, ACAA2, CPD, LANCL1, ADSL, ABCD1, NDUFB10, MAPK3, RAB6A, RPS13, MYL12B, SEC23A, CCT4, ASMTL, PSMB3, HS2ST1, HNRNPU, DHRSX, RAP1A, TOR1AIP2, ZYX, DHX15, PTGES3, ZMPSTE24, EMC10, CAT, EEF1A2, ALDH1B1, VKORC1, ANXA3, COPG1, FAT1, PSMD1, ARPC3, RB1, TXNDC12, LRPPRC, SRP54, LRRC8C, TMED3, DEGS1, BUB3, CPNE1, AKR7A2, VKORC1L1, SUPV3L1, VPS13C, CCN1, RUVBL2, EEF2, HEATR5B, WDR77, RPS4X, FKBP3, STX5, COL6A2, GNPNAT1, POFUT1, PSMA4, STX2, LMAN1, HMGA2, APEH, PNP, HSDL2, PLAA, SLIRP, HK2, STOML2, SNTB2, PLS3, ANXA7, DHX9, SYNGR1, GSTO1, SCAMP3, IQGAP1, IDH2, UQCRC2, DNM1L, CD44, ANXA6, RPS3, EMC8, UAP1, BASP1, RAB14, RTCB, ATP5F1B, UBQLN2, EXOC3, AAK1, DNAJC5, UPP1, CSTF2, CMBL, PRKAR1A, TUBB2A, HIKESHI, HDLBP, FAM234A, DNAJB6, H3-3A, IER3IP1, SDF2, ENG, OTUB1, OCIAD2, PVR, UTRN, LBR, TOR1AIP1, ATP2B1, TMX2, EPHA2, TMEM214, RIDA, MTX2, YWHAE, FUBP1, NEXN, PGAM5, MCCC2, AP3M1, TMEM43, TNPO1, SRPX, PHB2, XPO7, PSMC6, DDX3Y, UNC45A, MYDGF, SEC63, CLTC, NPC2, DECR1, COTL1, GFUS, UPF1, SNRPD3, OXSR1, NAP1L1, ACSL4, CERS2, CCT7, MRGPRF, CSTB, GNA13, NT5DC3, MTCH2, CNOT1, COPB2, TRIOBP, TCIRG1, GMDS, GRHPR, ABCC4, TMEM33, MX1, LOX, TMEM87A, NDUFAF3, ARPC1B, CSK, PLXNB2, RPL18, COX5B, NOMO2, TMEM165, EPHX1, CAD, PSMD3, GET4, TRAP1, DNPEP, FARSB, P3H1, SLC25A11, ERLIN2, SCARB2, HSPA5, SHPK, TMCO1, RAB13

Column: pnas.2425622122.sd02.xlsx-Dataset_S2C-Unnamed_1
Genes (307): ATP5F1B, TMED5, TPBG, RPSA, MCAM, NDUFB4, TSPO, MYOF, CD63, RPL15, CES2, TNFRSF10B, TIMP3, PCYOX1, CYBRD1, SQSTM1, PLP2, DHCR7, TIMP1, VMP1, HM13, ATP5PB, RAB2A, PTDSS1, UQCR10, SPNS1, UGGT1, LANCL2, IQGAP2, MTCH2, MAGT1, DDOST, MCU, PIEZO1, EMC3, CD151, TMED9, SEC61B, APOE, STOML2, HSD17B2, TMED3, RTN3, NOMO1, S1PR1, SEC61A1, SLC16A3, GNA11, PIGT, STX2, DPP4, TMEM41A, GANAB, RRAS, ATP1B3, ATP5ME, SLC25A11, YIPF6, NRP2, F11R, PFN2, CLPTM1L, TMED1, RETREG3, B4GAT1, MBOAT7, CDS2, RAB11B, VAMP3, PFKP, TUSC3, MME, DYNLT3, ATP5MF, NDUFB8, PRPS1, LOX, SRPX, AGTRAP, JAM3, SLC39A11, RAB32, SSR1, ATP6AP2, ERP44, DERL1, DNM1L, ATP5PO, ENDOD1, TMEM245, EFEMP2, PDIA3, SLC16A1, GOLGA7, TRAM1, YIF1B, TOR1A, RAB7A, PBXIP1, KDELR3, ITGB1, HVCN1, GOLT1B, EMC1, TSPAN13, GSDME, PRNP, PRAF2, MT-ATP6, ERGIC1, MSMO1, ERO1A, TMEM97, RAB6B, COL4A2, STX4, CYB5B, BSG, SLC1A5, SPCS3, SCARB2, GPAA1, ITGA2, NDRG1, B4GALT5, ICAM1, SELENOF, HTRA1, RALA, RPS8, STING1, EEF1E1, PLAT, CD47, RHOC, UBR4, RAB35, PSEN1, CLN3, NPC1, CDC42, GART, NECTIN2, ATP5PD, HRAS, DNAJB11, SLC1A4, MTHFD1, ARF4, MYADM, CCN1, TFRC, ACSL3, HIBADH, COLGALT1, IFITM3, SYNGR1, VKORC1, ARL1, MT-CO2, ELOVL1, YIF1A, P3H1, PLOD3, MLEC, H3-3A, TMED4, GDE1, SLC35B2, ADPGK, SCAMP3, CAP1, SSR4, SURF4, STX10, SEC61G, BRI3BP, MPDU1, TECR, NCLN, ARF3, CHP1, ANPEP, ORMDL2, MGST1, ATP5F1C, ATP5MG, SLC5A3, RAP1A, CKAP4, SLC75A1, RAB1B, TMEM147, YES1, TAP1, ABHD16A, NPTN, NDUFA11, CAV2, SFXN3, CD81, SAR1A, SLC25A6, SLC25A1, RAP1B, P3H4, SYPL1, ATP5F1A, PLSCR1, RIDA, ARF6, TMEM222, SLC25A44, TMEM33, EMC4, MBLAC2, SRPRB, STT3A, RAB22A, RHEB, ULBP2, EVA1B, SLC35E1, DHRS7, HSP90B1, THY1, EMP3, JAGN1, ATP6V1A, GNAI3, PIGK, AGPAT5, MIMS1, DNASE1L1, SERINC1, MRGPRF, SLC7A5, EPHX1, IER3IP1, PIK3R4, TMEM109, CPT1A, CLMP, RER1, CLIC1, RHOG, PLSCR3, FKBP1A, FIS1, LAMA5, ERP29, ATP2B4, STT3B, VKORC1L1, SCAMP4, MFGE8, LAMP1, TMED10, DEGS1, CDIPT, NIBAN1, PRSS23, ASPH, CDK1, GPR180, TOR1AIP1, LPCAT3, HSPA5, GPNMB, SLC2A1, APMAP, RAB5B, RAB4A, NT5E, WDR1, DCUN1D3, SFXN1, TRAPPC3, RPN2, RAB5A, ADAM9, PYGB, SERPINE1, MOGS, TOMM22, DAD1, SLC30A7, ATP5MK, RAB13, GDF15, ERLIN2, CACNA2D1, EMC6, TMX1, RPN1, TM9SF1, STOM, PHGDH, FN1, DNAJC5, VDAC1, RAB6A, TGFBI, IKBIP, NDUFS3, ATP5F1D, TM9SF3

Column: pnas.2425622122.sd03.txt--Gene_names
Genes (74): CCT7, H1-5, TUBB6, HSPB1, KIF7, KRT2, TXN, DYNC1H1, TUBB4B, HSPA9, PHGDH, GRIP2, UBE2V1, HEATR1, LGALS1, HSPA5, H4C1, ANXA11, CCT5, H1-0, EEF2, COL14A1, GOLT1B, TGM2, BICD2, H1-2, PIK3C2A, CCT8, YWHAZ, VAMP3, DRP2, HRNR, PLD1, RPS3, YWHAQ, SMARCAD1, EEF1E1, TAGLN2, KATNB1, KPNA2, RAD54B, TUBB, KRT5, KRT4, CLTC, SEPTIN11, YWHAH, ACLY, FLNC, PKM, HSPA8, MYO1C, KRT10, SND1, RAB1B, KRT16, GKN1, LRFN1, SLC25A3, KRT14, HSP90AB1, DSP, VIM, GSN, KRT9, CDC5L, KPNB1, YWHAE, KRT1, GAPDH, TRIP6, FLNA, KRT6A, PTPRK
